Paper: PMC13773916
Source: Rummagene, which extracts columns of genes from supplementary tables. Genes are given as human symbols even where the study used another organism, and not in the table's order.

Column: 41467_2026_78818_MOESM3_ESM.xlsx-Table_S12-Supplementary_Table_12_RT-qPCR_analysis_of_host-cell_gene_expression_following_candidate_peptide_treatment
Genes (6): BAX BCL2 RGS9BP DDIT3 DSC2 NRP1
